Paper: PMC8961938
Gene lists read by software from the paper's tables and supplementary files (Rummagene). Names were converted to human gene symbols, whatever the organism studied; row order is not kept.

Column: 12885_2022_9411_MOESM5_ESM.xlsx-hubGene_use1-Supplementary_table_S5_The_hub_genes_analyzed_by_WGCNA; 12885_2022_9411_MOESM5_ESM.xlsx-hubGene_use1-Unnamed_3
Caption: obtained. The detailed information for all identified hub genes was provided in Supplementary Table S**5**  Additional file 5
Genes (100): GALNT9, SCN2B, DNTT, KCNA1, CD34, ITPKA, NPAS4, DIPK2B, PTPRO, SYT3, WDFY4, SYT6, UBE2L6, HAVCR2, IGLON5, FCRL5, WNT5B, ANGPTL1, BAAT, CD1C, PAX5, TAP1, F13A1, ZNF91, GLT1D1, SPINK2, DACT3, KIF19, DUSP26, RBM24, COL5A1, GZMB, SUGCT, CFTR, ADGRL4, ISL1, PRPH2, CYP2C19, KCNH2, ADGRE3, COL1A1, LMOD1, ZC3H12D, ITM2A, STK32B, COL3A1, IL11RA, ASIC2, LYZ, GZMA, INSRR, MYO1F, C5AR2, AIFM3, MYLK, ANXA13, DOK2, TMEM229A, SPTA1, CNN1, KCTD8, IBSP, SCUBE3, PBOV1, DCSTAMP, CLEC14A, CDH17, AGXT2, CRHBP, PDE5A, TPO, LAIR1, DPPA4, EID3, LMX1A, VWC2, MMP9, NFAM1, F2RL2, ST6GALNAC3, CD177, BTLA, BMX, CDX1, TAGLN3, IFIH1, KIAA1210, CDH5, RHOH, RIMBP2, COL1A2, CD37, TAP2, SPTBN4, CNTN1, PDE2A, SPARC, KCNMB1, C2CD4A, ACP5

Column: 12885_2022_9411_MOESM6_ESM.xlsx-Sheet1-Supplementary_table_S6_The_relationship_between_hub_genes_expression_and_prognosis
Caption: the transcriptomic organization, and the relationships between sets of genes with external biological traits [2**6**]  Additional file 6
Genes (101): IBSP, AIFM3, IGLON5, ZC3H12D, DNTT, C5AR2, LAIR1, EID3, GZMB, MYLK, TAP1, KCNA1, KCNH2, SPARC, DACT3, ADGRE3, MMP9, IFIH1, BTLA, INSRR, CLEC14A, BMX, CDH5, SPTA1, DOK2, PDE5A, WDFY4, TAP2, CD37, F2RL2, SCN2B, PTPRO, LMOD1, SPTBN4, DCSTAMP, SPINK2, CD177, STK32B, CDX1, MYO1F, ZNF91, CRHBP, SYT6, FCRL5, CD34, KIF19, PAX5, DIPK2B, ITPKA, CDH17, CNTN1, F13A1, CD1C, RBM24, LYZ, C2CD4A, PDE2A, PBOV1, ANXA13, BAAT, TMEM229A, CNN1, TAGLN3, SUGCT, CYP2C19, AGXT2, PRPH2, CFTR, DUSP26, GALNT9, UBE2L6, ISL1, GZMA, TPO, KIAA1210, IL11RA, ST6GALNAC3, ADGRL4, RIMBP2, RHOH, GLT1D1, VWC2, WNT5B, COL1A1, DPPA4, KCTD8, ACP5, COL1A2, ITM2A, ANGPTL1, LMX1A, NFAM1, ASIC2, COL5A1, SYT3, NPAS4, HAVCR2, SCUBE3, KCNMB1, ID1, COL3A1

Column: 12885_2022_9411_MOESM7_ESM.xlsx-Sheet1-Supplementary_table_S7_Correlation_of_SNCA_with_various_immune_signatures
Caption: purity, we showed that the expression level of SNCA in BLCA significantly correlated with 40.2**7**  Additional file 7
Genes (1229): TPSB2, BACH2, VNN1, PTGS2, BTN2A2, LST1, PLA2G4A, UPK3A, CD40LG, HLA-B, STAT1, ABCB1, CCR3, SPP1, LSP1, IL33R, CXCL3, GLIPR1, ADAM8, RPS9, NME8, MPZL1, CDKN3, PTPRJ, CXCL8, GEMIN6, NR4A3, KDM5B, DAB2, CASP1, CCL3L1, IL18RAP, CD27, BMP7, CD244, TMT1A, METRNL, XCL1, FCRLA, TNFAIP2, HLA-A, ADCY9, IFNAR2, CHST7, TNFRSF21, STEAP4, ARMC3, RNF125, CCL26, SSH1, FLT3LG, IL17B, FASLG, KNL1, CSRP2, CD300LF, CD3D, TLR8, IDH3A, SIK1, BATF, CASQ1, LILRB5, BIRC5, XCL2, TNFRSF4, IFFO1, KLHL21, ST8SIA4, TGFBRAP1, VDR, PGGHG, FOSB, ABCD1, FGF18, VSIG4, CREB1, CSF2RB, SIGLEC14, SH2D1A, SIRPG, HAVCR1, NDUFB9, GPR137B, PHLDA1, CCR1, ABHD3, RETREG1, HUNK, OSBPL1A, TSGA10, RBMS3, C5AR2, PLAU, PDIA4, CCNB1, SIGLEC9, LAYN, CSTA, TPPP2, ITIH2, CD8B, PLAC8, ALDH3A2, HLA-DRB1, CD37, CD151, CHRNA6, VNN2, IFNAR1, LGALS9, RUBCN, BMPR1B, TNFSF12-TNFSF13, ICAM3, MGAM, CXCR6, BTN3A2, CXCL10, KLRF1, INPP5F, MAGEB2, RAB1A, IL18BP, THBD, HLA-DQA1, CD276, EIF4A1, CORO1A, CTBS, SPAG17, GIMAP4, MAGEC3, DAXX, CCRL2, IL18, ST3GAL6, SIGLEC5, CD47, IL2RA, F11R, CCDC62, GPSM3, SAMSN1, CD180, RPS7, DACH1, B2M, ALDH1A2, FYN, SPAG4, PTPRC, IL1A, IL2RB, HTATIP2, IL18R1, IL12A, STAT4, LTA, ADGRE3, LRRC42, CLTB, FCN1, GAGE2A, CCL2, NOS2, ITGAL, PORCN, SLAMF1, CCL24, TOX4, PTGES2, HLA-C, C2CD4A, SIGLEC8, IARS1, AKT3, PRC1, AICDA, ACTL8, SCG2, SLC25A37, IL15RA, EXOC6, USP9Y, ATP6V1A, HCST, CCL16, PTGDR2, EXOSC9, STX4, MAGEA2, CXCR4, ATP5F1B, AHCYL1, PELO, PDGFRL, OIP5, SSTR3, PRSS55, IL12RB1, GMPR, ABCA1, PSAT1, CD4, DDX43, P2RY8, CCR2, RNF145, CCL27, PRF1, IL20RA, XPO6, MAGEA11, RNASE2, SPNS1, AIM2, CSF3R, EIF1, IL34, ARHGAP25, ILDR1, BMP3, CSAG1, KDM4C, SEC14L1, ICAM2, CXCR3, GRSF1, SSX3, MARCO, C2CD4B, EPOR, TBC1D10C, CFHR1, TNFRSF10D, ITK, EMP1, IL17RD, PNPLA6, MMP12, FCGR2C, KLRC1, DLC1, DYNLL1, RALB, BMPR1A, ATM, CCL28, SPAG6, TDRD1, GCNT1, CCDC110, KLRK1, HIGD1A, CLEC1A, C1QC, FCER1G, IFNLR1, CCL13, CTNNA2, CNPY3, GZMB, CXCL2, DYRK2, SAV1, CTSC, TNFRSF1B, TNFSF11, TEX14, CD302, KLHL7, CD52, TGFBI, CD38, BMPR2, EIF3M, RAE1, COX6B2, WIPF1, BMP1, LYPD6B, HSPA4, DUSP14, MLST8, THADA, IL23R, KSR1, CSF2RA, CPM, CEP290, BLK, GRIN1, CYLD, CNR1, SPAG8, ALDH9A1, SLAMF9, IL11, FADD, PIK3IP1, IKZF2, DNAJC12, MAGEC2, CCL5, IL9R, LY9, IL27, TSLP, CCL8, IL1R1, LAPTM4B, CD33, ENC1, ARHGAP9, TNFSF8, FATE1, JAK1, CRTAM, TEKT5, IL16, IL22RA1, CD3G, ZAP70, ESCO2, TACSTD2, APOBEC3A, NCR1, FPR1, PAGE2, CD300E, P2RY14, ACTG1, NFE2L3, HDGFL2, NT5E, HAL, CD70, GIMAP7, LY75, IL22RA2, HORMAD1, CXCL14, CEACAM3, FCRL5, SETD7, CX3CR1, IL17C, CTSS, LDHC, ERBB3, GPAT2, KRT80, CD207, DDX55, MAGEA9B, RRP12, SLC18A2, KIRREL3, ADA2, AQP9, FFAR2, ENPP1, B3GALNT1, CD160, CARD8, TNFRSF13B, SLC35F2, CD79B, GUSB, CYP27A1, NRP2, CCL3, FCAR, FCGR2B, CETN3, CLEC4A, BIRC3, UQCRB, ARL1, GM2A, BMP5, SSX1, LRP1, TNFRSF10B, NXF2, PDCD1, CCL20, GPR18, IL6R, SSX2, BMI1, CASP3, SIGLEC7, FTL, FCRL1, NFATC2IP, UBASH3A, PRDX1, CD177, CDH3, ENTPD1, IL2, COX7A2L, HRH1, MS4A6A, IL6ST, PTRH2, ADAT2, SLC7A7, AMPD2, PAG1, LONRF3, HLA-DQB2, BMP10, CDHR1, BMP2, DDX17, IRF4, HSDL2, CXCL6, LAT, ARHGAP15, ITGAM, HSPA6, CCL4L2, CSE1L, CD274, IL7R, CCL25, TIPE2, IL5RA, TAF7L, SRA1, LCP2, CAPZA1, PNOC, TREM1, CLCN5, CRYBB1, MFNG, BBS12, FBXO30, ULBP1, EVI2B, ICOS, NEFL, CCR9, TNFRSF10C, TFRC, IL37, NOL11, PQBP1, CD68, TMEFF1, AHNAK, DLEU7, STAB1, DOCK9, SH3KBP1, NLRC3, THUMPD2, CLEC9A, MAGEA6, SSX4, SPCS3, PARVG, DDX53, TRAF1, IL13RA1, TIGIT, MICB, DPP4, IL1RAPL2, IGFBP5, NCF4, HEY1, COL23A1, KIF2C, CLIC3, TGFBR1, CCL7, TDRD6, CD163, KIR3DL1, CFP, IL17D, ABTB1, MRC1, TAGAP, XAGE3, CDK5R1, CD7, FRMD4A, ALCAM, TNFRSF1A, GPRC5C, PHRF1, SELE, PROK2, KIF20B, RGS1, FOSL1, CEBPA, SELPLG, CRTC2, NLRP4, RHOA, GPR183, RPL37A, HORMAD2, CD53, NCOA4, FCER1A, SYCE1, ILDR2, TNFRSF17, CTLA4, CX3CL1, TTK, CCR4, WNT5B, DLL4, B3GALT2, MAN1B1, C3AR1, GSTA4, DARS1, MAK, GPR171, ILF2, TNFAIP6, ATAD2, BLTP2, PRSS50, TNFRSF14, ELMOD3, IL36G, KDR, KANK2, PSAP, STAT5A, SLAMF6, CAPG, AQP3, PBK, CNPY4, PTGIR, RBM46, IL24, HS3ST1, GIPR, CLEC10A, ANXA5, SLC35B3, CTSG, PDCD1LG2, IL6, FRAT2, AIF1, TOGARAM2, CD22, CD44, TNIP2, TREML4, AXL, CCL18, ALOX15, RAB27B, CCT6B, XAGE1B, BMP6, DAZAP2, GABARAP, CHRM3, CXCR1, PTPRCAP, MICA, CXCR2, MS4A4A, SIT1, BCL6, CD247, AKR7A3, DPYD, EGR3, CD101, MOCOS, BZW2, PIWIL2, APOL3, RYR1, CHST15, CCL17, HLA-DQA2, TRAF3IP3, TGFB2, TPTE, IGF1, TNFAIP3, TMED2, LY6K, IL21R, TRAT1, MAGEA1, TGFB1I1, CAVIN2, XAGE5, FKBP1A, CD40, HSPB9, SIGLEC1, CLEC4C, CSNK2A2, IL13RA2, IL17RB, PAGE4, TIPIN, CCNA2, ITGB4, GAGE12J, LIMA1, FCGR2A, CD14, AHSA1, IL27RA, GREM2, CMA1, CENPF, TNFRSF12A, REPS1, GNG7, IL17REL, XCR1, TLR9, IL15, LEPROT, IFI16, ACSL4, CD80, TBX21, LIPA, IL5, ABAT, BTNL8, TRAF3IP2, CTSZ, CD19, CD28, RAB38, CDC5L, ANKRD22, TREM2, BMPER, HLA-F, CABYR, IL11RA, SMAD4, HDAC9, TEX264, FN1, MAGEA3, DGKH, CREB5, MMD, ZBTB38, SKAP1, SIRPA, EMP3, ZCRB1, DOCK2, NPL, MYC, RUNX2, PAGE5, HEMGN, CD48, CNOT9, HLA-DMA, IL26, TMIGD2, TREML1, ELOVL4, FAM133A, PDE4B, PRKCB, DEPDC5, DUSP2, CFLAR, VTCN1, PDCD6, FUCA1, HS2ST1, C1QB, LAMP3, FERMT3, FPR2, STING1, TIMM13, ADAMTS3, KLRD1, CTAG2, BCL2, CCR8, VCAM1, CCR10, AKNA, NRP1, SPAG9, PTGER2, DOCK11, CD2, PDE6C, LGALS1, MAEL, RGS16, CADM1, IL3RA, IGSF6, IFNGR2, IGF2, HLA-G, GLYR1, FBXO39, CCL11, CSF1, TMEFF2, IL1RN, CLEC17A, CCNA1, PIWIL1, DOK2, RRAGB, ADPRH, TMEM184C, CD63, KIF11, NFAT5, IDO1, IFITM2, GATA3, MMP25, ETV7, CTAG1B, ADGRE1, IL17RC, HNMT, VIM, CALR3, IL7, ADAM28, MAGED1, CTAGE1, RNF17, FUT4, GIMAP5, SOX5, GZMH, LAIR2, CSF2, CAMTA1, HLA-DMB, CNR2, CD109, SLC15A3, ISM2, RDX, PAGE1, ATIC, CR2, HELLS, IL10RA, GNAI1, PLEK, FZD2, RARA, CD209, DKKL1, CALD1, TFEC, XRCC6, FANCA, TAL1, ANK1, CCL21, TNFAIP8, COL4A4, TRAF3, ATP5F1A, RNASE3, BASP1, TNFRSF9, TYRO3, CTSD, ITGA9, ITGB1, CD69, HHLA2, HLA-DOA, PKD2L2, IL1RAPL1, RPS24, TXNIP, FURIN, NIBAN3, NCF1, SPAG1, TMPRSS3, CCDC88A, SPEF2, S100A12, IRF1, ASB2, CXCL13, ADAMTS12, HIVEP2, MDH1, IVNS1ABP, LDB3, CFH, ADAM12, CLEC7A, NAA16, TRADD, KIR2DS4, ARHGAP30, GZMK, MORC1, CRTC3, KIR2DL3, CCR7, CD200, FCGR3B, CFHR3, SPA17, MAGEA12, HLA-DRA, EZH2, LGMN, BST1, L1CAM, SLCO6A1, TEX15, CDC7, CCR6, OGT, BST2, MAGEH1, C1GALT1C1, CYTH1, CFL1, CD86, GRB2, HLA-DQB1, PVR, SELL, HLA-DOB, IFNGR1, ANKRD10, IKZF1, MSRB1, ASGR2, FABP1, SASH3, MMP15, CD8A, TNFRSF19, DAPK1, TCL1A, PDPN, NCKAP1L, GAB3, CDH2, DAB1, LAMP2, RRAGD, LMNB1, CT47B1, BMP8B, KLF5, IRAG2, GAGE12D, DBNL, STAC, NKG7, S100A4, SP100, DCAF12, PVRIG, RCSD1, RNF128, ICOSLG, TNFSF4, FCRL6, RGS22, STAT5B, PLAC1, CCL3L3, CDC25C, MAGEA8, HFE, IL12B, MS4A2, NR6A1, FZR1, INPP5D, TMEM108, CXCL12, MYL6B, SDCBP, CCL4, KLHL6, HLA-DPA1, MAGEC1, F12, ZEB2, TAPBP, SIGLEC10, DAPK2, TGFA, ITM2C, NOCT, UPP1, HAPLN3, OTOA, F13A1, TNFSF18, FMR1NB, ACRBP, CREB3L4, ATP5MG, SFXN3, LILRB1, CSF3, S100A8, SOCS2, BMP8A, ILF3, ACADM, TNFSF15, CCL15, CD84, GNLY, CXCR5, NCAM1, TSSK6, TEX101, GATA2, IL10, CYRIA, CXCL1, CAGE1, GLS2, SPIB, NUF2, FKBP4, CYP27B1, GIMAP6, ASGR1, BMP2K, POTEE, IFNG, TFDP3, SERTAD2, CCL23, RTKN2, MAGEB6, MS4A1, IFT80, GLUD1, ZNF165, MIA2, NPTN, BAGE, TAP1, ACAP1, KIR3DL2, COL4A1, ACTR3, TIPE3, TNFRSF25, CLEC2D, FCGR3A, ILK, CST7, LRRC32, KNTC1, NETO2, GPR25, IL20, CXCL9, CD1A, SORL1, GAGE4, PAGE2B, KLRG1, SIGLEC6, COL5A3, BRIP1, SSX5, TGFB1, LAMC1, HLA-DPB1, ARX, ANKRD45, IL32, SH2D6, BTLA, SLC6A4, CD83, GPATCH2, ROPN1, TNFSF13B, FCGR1A, LTK, STK10, TNFSF9, TAP2, NUCB2, TNFRSF8, IDO2, HSPB6, PTGS1, ITGB2, CD1D, PIK3CD, CD79A, EXO1, NFKBIA, TMBIM6, HDC, ETS1, IL10RB, PRSS23, TNFRSF6B, IL12RB2, IL1B, CD6, UBA52, CD300LB, SELP, DHFR, CYBB, GPT2, CPA3, CXCL16, CCL22, IFNL1, ILKAP, NECTIN2, MAL, P2RX5, GATM, FGF2, IL1R2, IL36R, PAX5, GZMA, ELMO2, KIR2DL1, CRISP2, TNFSF13, FUT5, NDFIP2, HK3, NOL4, GASK1B, RAET1E, CXCL11, GSS, EPO, LTC4S, IL33, AKAP3, IL4R, RNF141, METTL21A, MINPP1, MPEG1, CCL14, CD3E, ODF2, ENG, FOXP3, LILRA5, HS3ST3B1, CD72, HSD11B1, CLEC5A, LIME1, HTR2B, B3GAT1, ENTPD5, SLA, HACL2, NTRK1, MFAP3L, BCL2L1, HCLS1, CD55, ZCCHC2, F5, NOTCH3, IL31RA, ACTN4, DUSP6, P2RY10, HLA-DRB5, MBP, UBD, FABP5, MARCKSL1, MAPK7, TNF, TNFRSF11A, FCRL3, TGFB3, GPR27, CSF1R, TNFAIP1, ADORA2A, CHST2, IL17RE, FES, IL13, BCL11B, GBP3, TNFRSF11B, ITGA2B, CSAG2, AMT, TNFRSF18, CD200R1, GDE1, CMKLR1, HVCN1, ZNF282, IL1RAP, GZMM, YBX2, CBX6, HOXA1, FST, TNFRSF13C, ERI1, CEP55, ATP6V1B2, MAGEB1, NAB1, TRIB2, MPL, IL2RG, LAIR1, DRC2, PILRA, TNFSF14, ADRM1, CDA, PKM, IL4I1, IGSF11, LCORL, CLIC2, MNDA, FGF7, TPK1, ATP10D, CSTB, EVI5, CXCL17, AHCYL2, CASP5, CDK5, CTCFL, PSMC4, TNFSF10, ITGA4, RIPOR2, CD59, ARHGAP10, TGFBR3, DAPP1, DOC2B, TNFSF12, IMP3, FYB1, TARP, HLA-E, TGFBR2, CA2, CTPS1, PRKCQ, LCK, SNURF, MICAL3, KRT86, PRAME, IRF5, CXCL5, HAVCR2, IL17RA, GFPT2, TIPE1, TNFRSF10A, FSTL1, LPXN, CHST12, CD96, TMPRSS6, LAG3, CCR5, ACP5, TULP2, STAP1, IL20RB, FCRL2, BMP4, IL23A, IHO1, OFD1, GPX1, VAMP5, CD36, CCL19, LAX1, KRT23, GPR65, MAGEA4, S100A9

Column: 12885_2022_Article_9411.nxml--Actived_CD8_T_cell
Caption: 5B. Therefore, we examined the correlation between SNCA and T cell marker genes. Table **2**  Correlation analysis between SNCA and markers of activated T cellspAIM2BIRC3BRIP1CCL20CCL4CCL5CCNB1CCR7DUSP2ESCO2ETS1EXO1EXOC6IARSITKKIF11KNTC1NUF2PRC1PSAT1RGS1RTKN2SAMSN1SELLTRAT1
Genes (26): PIK3IP1, CD69, CCT6B, CSE1L, PTRH2, ADRM1, MPZL1, GZMK, CETN3, IL2RB, GNLY, CD3G, GZMA, CD8A, CD3E, GEMIN6, CD37, LCK, CD3D, GZMH, GPT2, AHSA1, TIMM13, ZAP70, C1GALT1C1, NKG7

Column: 12885_2022_Article_9411.nxml--Purity_1
Genes (25): ETS1, CCL5, ITK, IARS1, PRC1, BRIP1, EXOC6, KIF11, BIRC3, AIM2, CCL4, CCNB1, EXO1, CCL20, TRAT1, SAMSN1, SELL, KNTC1, PSAT1, RGS1, NUF2, CCR7, RTKN2, DUSP2, ESCO2
